Paper: PMC7160360
Gene lists read by software from the paper's tables and supplementary files (Rummagene). Names were converted to human gene symbols, whatever the organism studied; row order is not kept.

Column: mmc3.xlsx-Table_S2_Enrichr_Analyses-Unnamed_10
Caption: (hereafter referred to as divisional history upregulated/downregulated [DH-up and DH-down] genes, Figure 1B and **Table S2**)  Table S2. Gene Lists and Citations for Enrichr Analyses
Genes (781): AARS1, AARS2, AARSD1, ABCB4, ABCB6, ACTB, ACTL6A, ACTN1, ADAMTS3, ADD3, ADGRG3, ADGRL1, ADGRL2, ADK, AGPAT5, AHCY, AICDA, AIMP2, AK2, AKIP1, ALAD, ALDH18A1, ALG3, ALG8, ALPL, ALYREF, ANGPTL4, ANKLE1, ANP32B, ANP32E, APAF1, APEX1, APLP1, AQP1, ARAP3, ARHGAP10, ARHGAP11A, ARHGAP19, ARHGEF39, ASAP2, ASB1, ASF1B, ASNS, ASPA, ASS1, ATAD2, ATAD5, ATP1B3, ATP5F1B, ATP5IF1, ATP5MC1, ATP5PO, ATP6V0A2, AUNIP, BARD1, BCL2, BCL2L13, BHLHA15, BIN1, BLVRA, BMP2K, BOK, BOLA1, BOP1, BSN, BTG2, BTNL9, BYSL, BZW2, CACNA1H, CACNA1S, CAD, CADM3, CAPN1, CARD11, CASP7, CBX5, CCDC124, CCDC134, CCDC22, CCDC88C, CCHCR1, CCL17, CCL5, CCN2, CCR10, CCSAP, CD180, CD19, CD2, CD226, CD28, CD300E, CD34, CD5, CD52, CD6, CD79A, CDCA4, CDCA7, CDH24, CELA1, CEP128, CEP89, CGAS, CHCHD10, CHCHD6, CHPF, CHST1, CHSY3, CIAPIN1, CIPC, CKAP2, CKAP2L, CLDN24, CLEC11A, CLEC4D, CLIC4, CMC2, CMSS1, CNDP2, CNOT9, CNR2, CNTLN, COMMD1, COQ3, COQ6, COQ7, CORO1C, COTL1, COX5A, COX6B2, COXFA4, COXFA4L2, CPA3, CPSF2, CPSF4, CRELD2, CRIP1, CRYL1, CSRP1, CSRP3, CST7, CTDP1, CTPS1, CUTA, CXCR3, CYB561D2, CYC1, CYCS, DARS2, DAZAP1, DCTPP1, DDX39A, DDX39B, DEPDC1, DEPDC1B, DERA, DERL3, DGKD, DHRS13, DHRS4, DHX29, DIRAS2, DLG3, DLGAP5, DNAJB11, DNAJC15, DNAJC6, DNAJC9, DNMT1, DNMT3B, DNPH1, DOK2, DOLPP1, DONSON, DPF3, DTYMK, DUSP14, DUSP3, E2F7, EBP, ECE2, ECT2, EDEM1, EEF1E1, EFCAB11, EFTUD2, EHD1, EIF2S1, EIF3B, EIF3G, EIF4A3, EIF5A, EIPR1, EME1, EMID1, EMILIN2, ENDOD1, EPDR1, EPOR, ERH, ERI2, ERMAP, ESYT1, ETFB, ETS1, EXO1, EXOC3L4, EXOSC6, EXOSC8, EZH2, EZR, F10, F2R, F2RL2, F5, FABP5, FAM78A, FANCD2, FANCM, FAR2, FASTKD4, FCMR, FCRL1, FDPS, FERMT3, FGF3, FIGNL1, FKBP11, FKBP2, FLNB, FNDC3B, FUT7, FXN, FYB1, FYN, G6PC3, GALK1, GAR1, GARIN3, GART, GATA1, GATM, GCSAM, GDF3, GEMIN6, GEMIN8, GEN1, GET3, GGT5, GIMAP7, GLRX5, GMFG, GMPPB, GNA14, GNA15, GOLM1, GOLT1B, GOT1, GP1BA, GP1BB, GP5, GP9, GPAA1, GPR155, GPR18, GPR55, GPSM2, GRAP, GRAP2, GRPEL1, GRWD1, GSTM2, GTF3A, GTPBP1, GTSE1, GUCY1B1, H1-1, H1-10, H1-3, H1-5, H2AC11, H2AC20, H2AC4, H2AX, H2AZ1, H2AZ2, H2BC11, H2BC12, H2BC3, H3C1, H3C11, H3C4, H4C3, H4C4, H4C9, HAAO, HASPIN, HAT1, HAVCR1, HCFC1, HCST, HDAC6, HEATR1, HELQ, HEMGN, HERPUD1, HEY1, HIGD1A, HIRIP3, HJURP, HMBS, HMCES, HMGB2, HMGB3, HMGN2, HMGN5, HMMR, HNRNPA1, HNRNPAB, HNRNPD, HNRNPL, HRAS, HSP90B1, HSPA14, HYOU1, ICAM4, IDH3A, IFI30, IFRD2, IFT27, IKZF3, IL12A, IL24, IL2RB, IL33R, IL4I1, INTS11, IPO5, IRAG1, IRF4, IRX4, ISYNA1, ITGA2B, ITGAL, ITGAX, ITGB6, JCHAIN, JPT1, KALRN, KATNB1, KBTBD6, KCNA3, KCNAB2, KCNJ5, KCNK12, KIF14, KIF4A, KLF1, KLHDC4, KMO, KNSTRN, KPNA2, KRAS, L3MBTL2, LAT2, LETM1, LGALS9, LHFPL2, LIG4, LIM2, LIMS1, LIPT2, LMNB1, LMNB2, LPXN, LRFN4, LRR1, LRRC59, LRRC8B, LRRC8C, LRWD1, LSM2, LSM4, LSM6, LTC4S, LTV1, LY6D, MANF, MAP4K1, MARS2, MBD3, MC5R, MCRIP2, MDGA1, MDH2, ME2, MECR, MED18, MEF2B, METRN, MFSD2B, MGAT3, MGLL, MIF, MIPEP, MLF1, MLST8, MMS22L, MND1, MNS1, MOGS, MPV17L2, MRPL12, MRPL14, MRPL18, MRPL20, MRPL28, MRPL36, MRPL42, MRPL54, MRPL57, MRPL58, MRPS11, MRPS28, MRTO4, MS4A1, MTBP, MTFP1, MTFR2, MTHFD1, MTHFD1L, MTHFD2, MXD3, MYDGF, MYO19, MZB1, NAA40, NAA50, NANOS1, NANS, NARF, NCBP1, NDC1, NDRG1, NDUFA1, NDUFB2, NDUFB7, NDUFB8, NDUFS6, NDUFS8, NDUFV1, NECAB3, NECAP2, NELFCD, NFATC2IP, NHP2, NID2, NKG7, NLRC3, NME1, NMRAL1, NOP2, NOP56, NOP9, NOXRED1, NR1I3, NRARP, NRM, NSG1, NT5C, NT5DC2, NUBP1, NUCKS1, NUDCD2, NUDT1, NUDT19, NUDT5, NUGGC, NUSAP1, NUTF2, NXT1, ODC1, OGFOD3, OOSP1, OSM, OSTM1, OVOL3, OXCT1, P2RY1, PA2G4, PALB2, PALM, PANX1, PAQR4, PARP1, PARPBP, PASK, PAXIP1, PCP4, PCYOX1L, PCYT1B, PDCD4, PDE10A, PDE12, PDE5A, PDIA4, PDIK1L, PDSS1, PELO, PF4, PFAS, PFDN6, PFN1, PGLS, PGM1, PGP, PHF5A, PHKA2, PHOSPHO1, PIDD1, PIF1, PLAC8, PLEK, PLEKHG3, PLS1, PLXDC1, POC1A, PON3, POP1, POU2AF1, PPA2, PPIF, PPIH, PPIL1, PPM1E, PPM1G, PRADC1, PRC1, PRDM1, PRDX4, PRELID3B, PREP, PRF1, PRKCA, PRMT7, PRR11, PRR5, PRX, PSAT1, PSMC3IP, PSMG3, PSRC1, PTBP3, PTGR1, PTN, PTPN7, PTPRS, PYCR1, RACGAP1, RAD18, RAD51AP1, RAD54B, RAMP3, RANBP1, RANBP17, RAP1B, RAPSN, RASGRP3, RASSF7, RBFA, RBMXL1, RCVRN, REEP2, REXO2, RFWD3, RGS10, RNASE6, RNASEH2B, RNF126, RNF26, ROBO3, RPN1, RPS6KA2, RRP12, RRP8, RTCA, RTKN2, RUMY1, RUNX3, RUVBL2, S1PR2, SAE1, SAMD14, SAPCD2, SARS2, SASS6, SAXO6, SCARB1, SDC1, SDF2L1, SDHB, SEC11C, SEC22C, SEC24D, SEMA4D, SH2B2, SH2D4A, SH2D5, SHCBP1, SHMT1, SHMT2, SIPA1L1, SIVA1, SLA, SLAMF7, SLC10A3, SLC11A2, SLC12A4, SLC14A1, SLC16A1, SLC16A10, SLC16A6, SLC20A1, SLC20A2, SLC22A3, SLC25A10, SLC25A21, SLC25A25, SLC25A5, SLC30A3, SLC35B1, SLC35D3, SLC35G1, SLC38A5, SLC43A3, SLC68A1, SLC6A13, SLC7A5, SLPI, SMARCC1, SMIM5, SNCA, SNRNP25, SNRNP40, SNRPA1, SNRPB, SNRPD1, SNTB1, SOX6, SPAG5, SPCS3, SPHK1, SPIB, SPNS3, SPRTN, SRD5A1, SRL, SRM, SSBP4, SSR2, SSR4, ST6GAL1, ST8SIA6, STEAP3, STIL, STK16, STMN1, STX11, SUV39H1, SYCE2, SYK, SYNCRIP, SYNGR4, SYNPO2, TAB1, TACC3, TACSTD2, TBC1D1, TBC1D31, TBCD, TBL2, TCF19, TDG, TDP1, TENT5A, TENT5C, TESC, TESPA1, TEX30, TGFB1, THOC6, THOP1, TIMM50, TIPE2, TK1, TMEM107, TMEM121, TMEM123, TMEM144, TMEM14C, TMEM154, TMEM160, TMEM167A, TMEM17, TMEM97, TMEM98, TMOD1, TMPO, TNFAIP2, TNFRSF17, TNFSF4, TNIK, TOMM40, TOPBP1, TRAM2, TREML1, TRIM16, TRIM28, TRIM35, TRIM58, TRIM7, TRMT6, TROAP, TSFM, TTC13, TTF2, TTK, TUBA1B, TUBA1C, TUBA8, TUBB, TUBD1, TUBE1, TXN, TXNDC5, U2AF2, UBASH3A, UBE2A, UBE2S, UBE2T, UBR7, UCHL3, UFSP1, UHRF1, ULBP1, UMAD1, UMPS, UNC119, UNG, UPK3A, UQCC2, UQCR11, UQCRC1, UQCRQ, USP1, USP2, USP39, UTP18, UXT, VAC14, VANGL2, VCL, WDHD1, WDR46, WDR62, WDR76, WNT10A, XBP1, XKR5, XPNPEP1, XRCC3, YBX1, YDJC, YIF1B, YWHAH, ZBED4, ZCCHC18, ZFP41, ZRANB3
